Source: Rummagene, which extracts columns of genes from supplementary tables. Genes are given as human symbols even where the study used another organism, and not in the table's order.

Genes (785): TP53 CPT2 ADRB2 ESYT2 COL7A1 BACE1 YIF1A TMEM33 PTGS1 ANXA5 GPX8 F8 HMOX1 STK25 ACE CASP12 ABL1 ZDHHC6 EDEM2 COPB1 KDR SOAT2 ERMARD SGK1 DNM1L PDIA4 NFE2L1 TMBIM6 TXNDC12 VMP1 NFKB1 DHCR24 ATP13A1 GRAMD1B RINT1 ERN1 FOS SGPP1 VAPA ERGIC3 AHCYL1 SYVN1 FAF2 BCL2L10 CYBA SEC13 BBC3 TXNDC5 SELENOS ERP27 SRP14 INS JKAMP G3BP2 CANT1 PRL FICD HLA-B MICB MAPK10 JSRP1 ATP2A3 MPO PML SREBF1 BRSK2 UGT1A1 MOSPD2 PKD1 CLU JPH1 SCYL1 ZFAND2B GSTM1 MIA3 DNAJB9 PCSK6 STARD3 SEC62 ABCD4 ERAP2 BDNF ATF6 ATP1A3 ELN TMEM259 LONP1 PPP1R15B DDX3X FOXO3 EIF2AK4 APEX1 GBF1 MTTP SEC61B AMFR SRPRA TSPO HSD17B10 PRDX5 P4HB SSR2 CXCL8 RAB6A CASQ2 VCP TF KDELR1 CALR TECRL SEC24A MZB1 ERMP1 EMC3 CASP4 TRAM1 OXT PLEKHF2 SERPINA1 ADCYAP1 TMED7 HSPA1B HSPA1A HSPA8 EDN1 TMED9 BAX SMPD1 TIA1 HTRA2 COPE PDIA6 SCAPER SLC2A1 ACTC1 NR3C1 KDSR CYCS MIA2 INSIG2 PRKAA2 CDKN3 HSPA5 ZC3H12A TAP1 ATF4 JUN MAPKAPK2 UBC MX1 GABARAPL1 SEC22B CREBRF ERLIN2 KTN1 HSPA4 DNAJC10 SCD G3BP1 RAB1B SELENON KCNE1 PARK7 HERPUD2 PDCD6 OXSR1 GRAMD1A KCNQ1 CYP2D6 ELOVL7 MAPK13 DDIT3 POGLUT2 PDHA1 RAB1A SEC23IP SERP1 P3H4 RYR2 TRAPPC2 CRYAB UFL1 RYR3 OS9 CKAP4 MGST1 GABARAPL2 ZFYVE1 KPNB1 CALHM1 SESN2 C1R HACD3 STIM1 TMCC1 PRDX4 MANF DGAT1 MYH7 PROC REEP5 NPY NHLRC1 MAOA LBR FKBP1B MAN1B1 VIM TMCO1 NQO1 PREB MAP1LC3B CEBPB ATL1 EIF2AK1 MAP2K3 GADD45A FKRP GATA1 ERO1B PLN RAB10 ESYT1 PDIA3 EMC7 POR CREB1 CYBB GOLGA2 EEF1A1 ATL2 ARL6IP1 SRPRB NLRP3 GHRL UBE2J1 SCARA3 PIK3C3 KNG1 CAMK2G DERL3 EIF4G1 XBP1 G6PC1 CASQ1 CLN3 SAR1A KDELR3 HACD2 SNTA1 DERL2 CLN8 TRAF2 ATG14 IL1A PCSK9 BET1 RHOA KCNJ2 PPIB EMC4 NOTCH3 VWF ITPR2 PPARG ICAM1 TXN EBP CASP9 ERLEC1 RYR1 GJA1 STX5 DNAJB12 RNF183 TLR9 PIK3CG LMAN2 RCN1 ERAP1 PARP1 PPM1L ABCD1 SAR1B UBQLN1 PIK3R1 MOGS AGR2 SLC25A1 KCNE2 CAV1 RNF185 PDZD8 REEP4 CALM2 RETREG1 SIL1 QRICH1 RTN3 SUMF2 MYDGF CACNA1S PPP1R15A EIF2B5 AKAP9 BCL2L1 GPER1 USO1 CYB5A ERO1A RTN1 TNFRSF10B SORT1 TGM2 SCAMP5 PRDX3 HTT GET3 EPO CYP1A2 APOB STX18 TRIP11 GANAB AIFM1 PINK1 TG SERP2 CP STK4 CASP7 SEC24B P4HTM TFRC ERN2 BECN1 COMT CRHR2 INSIG1 SEC23A APOA1 USE1 CLCC1 STUB1 ARL6IP5 CYP1A1 UBXN8 RCN2 ATP2A1 NLRP1 PITPNM1 RPS27A AKAP6 PRKAA1 CTSB BAK1 MCL1 SEC23B LRRC59 TM7SF2 ITPR3 RFT1 F9 CHERP HSPB1 LMAN1 C9orf72 BRCA1 VKORC1 SEC63 HSF1 TYR RAC1 FAS MAP2K7 JPH4 SQSTM1 ANK1 SHC1 TRPV4 MTOR CD4 UBA52 TXNIP ABCC8 IL1B STAT3 SOAT1 INSR CANX WDR83OS TEX264 GORASP2 TOR1AIP2 PDIA2 PIGK DDOST SDF2L1 S100A1 TRPA1 ZFYVE27 MAP2K1 PRKCA PTPN1 PTPN2 ZMPSTE24 NOL3 UBA5 TRAPPC12 REEP1 HLA-A CREB3L3 ECPAS COPA STIM2 FKBP5 NOX4 SEC61G UBB CERT1 DNAJB11 TFG SAMD8 CREB3L1 NFE2L2 NR3C2 G6PC3 PSEN2 RNF139 TOR1B BCL2L11 MFN2 ATL3 BOK RPN2 ATF6B CDK5 NOS1AP SACM1L UBAC2 HFE RAB2A EMC6 MR1 YIF1B ERLIN1 SRP68 SIGMAR1 TMEM117 EDEM3 TRIM13 BCAP31 THBS1 SDHA MSRB3 SLC6A4 SLC39A14 UGGT2 RHBDD1 MCFD2 TMEM208 BSCL2 KCNJ11 SEL1L GLA CASP2 SREBF2 PON1 HSPA9 LDLR NR1H2 EDEM1 HERPUD1 DERL1 MUC1 MICA CASP3 HSP90B1 CREB3L2 CAV3 EPM2A CCL2 LMNA KCNJ5 DHCR7 MYOC TMED10 ERP44 RET LMAN2L SLC35B1 WFS1 SOD1 NDRG1 SEC24D PSEN1 EMC2 HSPA13 OXTR HSP90AA1 AKT1 TARDBP SRC TECR STT3A SDHB DSP MAP3K5 HSD17B12 GET4 GRINA HM13 MAPK8 MBTPS2 VAMP7 CYP2E1 SRP54 POMC YIPF5 TOR1A TRIB3 SERPINH1 G6PD SOD2 GJB2 TRAPPC11 CGRRF1 ERP29 LEP DMPK COMP DNAH8 MPPE1 BCL2 SPAST JPH2 FOXO1 HSD11B1 JPH3 CHRNE SP1 DST VEGFA HMGB1 SEC16A HSP90AB1 MAPK1 VAPB RER1 CDK5RAP3 UFM1 SGTA BNIP1 GPX7 IFNG PARP16 CAT ALG1 STIP1 RRBP1 FANCD2 GPR37 MAP2K6 RNF186 RNF5 NCK1 STING1 ITPR1 SNCA PKP2 KRAS UNC93B1 SMPD4 CCND1 SIRT1 DPAGT1 ADIPOQ CCDC47 ORMDL3 SHISA5 FMR1 AGER STAU1 MBTPS1 PTGS2 CDK1 PKD2 PON2 ORAI1 FN1 HLA-C LNPK EIF2AK2 TMX3 ESR1 TMEM41B HRC CYB5R3 MTDH INPP5K UGGT1 PRDX1 LPCAT3 TRDN PRKN UMOD ATM TMED4 SEC11A LRRK2 CRP VHL CFTR ATF3 IER3IP1 PLOD3 PPARGC1A TMEM214 MAPK3 UBL4A HIF1A P3H1 APOE H6PD RNFT1 STARD3NL PRKCD SEC61A1 DNAJB2 KEAP1 NBAS NAGLU TNF CACNA1C CNR1 EGF MAPK14 CYP1B1 CRHR1 CRH SEC24C CNIH4 ASPH STX17 FOXRED2 SET NPC1 JAK2 UBE2J2 HMGCLL1 CD74 AQP11 TAPBP NOS3 XIAP ERGIC2 TMED2 STT3B HMGCR FKBP4 F2 TMED1 SEC31A NOTCH1 PIEZO1 DNAJC3 HYOU1 DMD SLC37A4 APP CTSD DES UGT1A6 DNAJB14 EIF2S1 SELENOK TLR4 GSR ZW10 AGR3 DBH NOS2 CAPN3 YKT6 DRD2 ALB RTN4 SCP2 EMC1 SHH SPCS2 GABARAP CREB3 MMGT1 DDRGK1 JAGN1 PABPC1 PTGIS DUSP19 MAP1LC3A IGF1 SSR1 CALM3 AUP1 TRAPPC5 BCAP29 EIF2AK3 HAX1 MAN1A1 KCNH2 GBA1 ATR UBE2G2 OSBP CCDC88B LACC1 EMC10 KDELR2 PRDX6 PRNP TRAPPC4 NOS1 CASP8 GSTP1 ICMT MAPT IL6 GET1 NOTCH2 C2CD2L MYC GPX1 DSPP POMT2 CHAT CLN6 SCAP OSBPL3 TNFRSF1A GSK3B SCN5A MAPK9 TAP2 OSBPL8 SURF4 GAPDH TRPM2 SLN VCAM1 BAG6 PIGN TGFB1 EGFR CDKN1A ATP2A2 PKM MDM2 TMX2 HLA-DRA CALM1 ANK2 TMX1 IL10 SCFD1 HSPD1 HGSNAT UBXN4 CISD2 RPN1 HTR2A CIB1 SLC8A1 NUPR1 MAPKAP1 MAP2K4 SELENOF RSAD2 TEX2 PITPNB TMTC3 FKBP14 ELOVL2 CARD14 XDH PRDX2
Column: peerj-12-17070-s004.xlsx-Supplementary_Table_S2-Gene_Symbol

Genes (6): RYR2 RSAD2 APOA1 AQP11 ESR1 BOK
Column: peerj-12-17070-s008.xlsx-Sheet1-Unnamed_4

Paper: PMC10977089
